Paper: PMC8200174
Gene lists read by software from the paper's tables and supplementary files (Rummagene). Names were converted to human gene symbols, whatever the organism studied; row order is not kept.

Column: jep-13-565.nxml--Variable
Caption: All authors investigated the general characteristics of the involved studies (**Table 3**)  General Characteristics of the Included StudiesNF-κBMMP-8MMP2TRAPMMP-9CytokinesMMP-2
Genes (4): MMP2, TRAP, MMP9, MMP8
